Paper: PMC9402397
Gene lists read by software from the paper's tables and supplementary files (Rummagene). Names were converted to human gene symbols, whatever the organism studied; row order is not kept.

Column: NIHMS1829334-supplement-6.xlsx-Table_5a-Mapped_ID
Caption: as ranked by rank-sum analysis of second-most depleted guide. We mapped genes to proteins (**Table S5A**)
Genes (237): ZNF92, DIDO1, PEX5, CLNS1A, TBL1X, EEF1B2, SGCG, TMEM131, DLG3, ZMYND15, TMIGD1, NPAS2, UPF3A, OR2M2, IKBKG, WNT7A, LRR1, ANOS1, ABLIM2, RBCK1, FBXW7, RPF1, FARSB, LSM2, ZEB2, KLHL14, SSX3, FAT1, NOP14, DDX23, SYCE2, PRPF3, SLC7A13, WDR45B, GMFG, NPRL3, SOX17, ATG12, PAK1IP1, ENY2, SLC35D4, UBE2N, OSTF1, FAM32A, ZYG11B, ZBTB43, COG8, AMMECR1L, B4GALNT3, GXYLT2, KLK11, MAJIN, CDH7, RABGGTA, KRTAP10-6, DPT, CYB5R3, HCRTR1, RPL12, TOM1L1, HNRNPUL2, CRCP, PTPN2, MAS1L, TLCD2, PRPF40A, RALB, NMS, HADH, SHARPIN, ISCU, CRYBA4, EIF4G1, IRAG2, BAP1, IL1R1, CAT, TSLIG2, HOGA1, ROBO4, TNFRSF10B, DNAJC16, RPSA, FAM50A, DNPEP, CASKIN2, MTA2, NEK5, PLEKHF1, TMBIM4, CEBPG, TRAF2, PLPPR5, ZC3H12C, ZNF124, SLC6A14, BIRC2, KDELR1, IST1, AHSP, ARHGAP24, PUS10, RNF19A, KLHL5, UBE2E1, SMC5, MAFF, RRH, MT1B, MID1, STUB1, TDRP, QRFP, ANKRD12, KCNG2, NLRC5, MBTD1, EFNB1, TMEM11, USP12, ALG11, RAG2, DHX35, SCD5, EGR2, MIPOL1, RBL2, LYST, SPC25, CFLAR, PIK3C2A, TRAPPC9, ST8SIA6, PREP, LCE2C, PSD4, YIPF6, SPATA31A6, CFAP276, EIF3I, YTHDF2, PLPP4, MYO18A, UGGT2, TACC2, IL36RN, IYD, GAR1, CUL9, PTGES2, TMED2, ST3GAL2, ARHGAP21, STXBP4, IL9, CCDC178, EYA4, ARSF, STK11, HMGXB3, ESRRA, SMC4, FAM3B, MRGPRX4, THAP2, ZNF493, RPAP2, DPEP2, EML4, TAMALIN, GINS1, PRSS16, FOXD4L5, RAD17, C1orf94, BCL2, SERTAD2, ZNF136, ZFP37, ATP6V0C, EMC6, PAX7, ABHD16A, HADHB, RPS19, AKIRIN1, GIGYF2, DAOA, ITM2A, KATNB1, KLHL41, SERPINE2, GRIK1, MAN1B1, KCNF1, MRPS35, GAGE10, TXNDC8, STRAP, SCAPER, SPATA31C2, VPS29, ITGAV, BOP1, SF1, EIF4G2, KRTAP5-3, OR2L2, MAT2A, RNF135, LIN7A, WNK1, DDX59, EPO, CWC27, LRRTM3, THOP1, LARS2, CINP, CLP1, TIGD1, ZC3H13, RPLP0, FBLN1, SCRT1, RHBDL3, CCDC62, CCNA2, MNS1, PTX3, PHYH, TMEM91, POLRMT, SLC30A3, HOXC8, NMNAT1, M1AP

Column: NIHMS1829334-supplement-6.xlsx-Table_5c-Target
Caption: as ranked by rank-sum analysis of second-most depleted guide. We mapped genes to proteins (**Table S5A**)
Genes (15): PIK3C2A, PREP, CAT, ESRRA, IL9, BCL2, BIRC2, KCNF1, IL1R1, DNPEP, WNK1, HCRTR1, ITGAV, GRIK1, KCNG2

Column: NIHMS1829334-supplement-5.xlsx-Sheet1-Gene_name
Caption: screens. Ten genes had statistically significant increases in mRNA expression after T cell engagement (**Table S4**)
Genes (41): NUDC, LPGAT1, DPM2, SERTAD2, ENDOD1, RPS16, ARSD, ESD, FAM32A, AKIRIN1, PRPF3, WDR45B, ISCU, CINP, CYB5R3, TMX4, BIRC2, TXLNB, FBXL15, SNX1, TRA2B, RPAP2, EIF3I, C15orf61, SART3, RBL2, ENY2, TWF1, ALG11, C14orf119, BCL2, EGR2, PPP2R5D, SLC25A25, COG3, EAF2, MANSC1, SCAF11, NEK8, THRAP3, TOR1AIP1

Column: NIHMS1829334-supplement-4.xlsx-Sheet1-Column1
Caption: unfolded protein response (Figure S3E). We compared significantly depleted genes from a replicate screen (**Table S3**)
Genes (781): ABITRAM, CCDC91, DNAJB5, SLA2, SF1, ECM1, CERT1, NDUFA8, ERCC4, QSOX1, CRISP1, C19orf67, YPEL1, APCDD1, C5orf52, TEAD2, PINLYP, GNAQ, AMER3, MT1B, RPL30, NKX1-2, PRSS55, POLD2, REN, ZPLD1, TOR1AIP1, RAD17, VPS29, TRIML1, STXBP4, SPATA31A7, TSLIG2, WBP2, P4HA2, DDHD2, ZNF480, DYDC1, LCN2, WFDC6, OR1N2, NUDT11, SPATA3, TRA2B, AMOTL2, LGALS8, TAF10, INSL4, LARS2, RPLP2, CCNT1, MNS1, CCDC66, LRSAM1, ZNF232, OTUD6A, MRPL1, BAG3, RAD21, USP37, FAM114A2, BIRC6, GPATCH1, HYCC1, MTSS2, TTF2, MOB1A, AXIN1, CNOT3, SIT1, GOLGA7B, RPL24, OSTM1, ALDH3B1, SLITRK2, SLC5A7, CCDC127, NAA25, IRAG2, CWF19L2, TAS2R40, CHRM3, C9orf85, SGCB, E2F6, CD200R1L, C1orf185, SLC16A3, POLR2K, TMEM47, MAB21L1, ARHGAP24, IDE, TWF1, DPM2, TSPYL2, KLHL36, TNFRSF10B, ROS1, GINS2, CTSK, ACTC1, RNF31, SLC9C2, KRTAP19-6, VSIG8, PCDHGB4, WSB2, OR7A10, ZNF430, CCDC62, PLPP4, FOXF2, TMIGD1, RPAP2, SDAD1, EML3, ABCA8, OR10J5, SPMIP9, UQCR11, EFCAB6, LMNTD2, MEX3B, CTSO, DOCK5, DLG1, ADAM33, HMBOX1, VPS13D, TCFL5, EGR2, OR10H5, NPM3, ZNF514, EIF4E1B, MXD4, TPM4, OR2B11, IGLON5, SF3A2, CDK12, COPS8, SFR1, TMOD4, CCDC28A, F10, RNF135, CCN2, PRP4K, PSMG1, VASP, CELA3A, ODAD3, PTMS, SLC27A5, ARL2BP, TNRC6C, TMX4, SLC25A24, SATL1, OR4C11, ULK4, AKIRIN1, ATP5PD, GIPC2, CXADR, ADM5, IFNA8, OR5H6, IST1, B3GNT8, PET117, PLEKHG7, LYSET, HACD3, ATRNL1, MTMR14, CDH1, ATP10B, APPL1, RAI2, F11R, PRPF3, OTOR, ZNF24, SEMA3E, GSTM1, COPS6, ST8SIA3, PGS1, TSPAN5, PKN2, TMIE, RBM14, MTX1, SYNGR3, ZNF28, AKAP1, CNKSR3, FGF22, DIDO1, RBM10, NEXN, DDX24, CBLL1, CASP6, ATAD5, MEST, C9orf153, DOK6, PACRG, USP7, PPARD, GPD1L, HKDC1, GATD1, ANAPC16, TAF4, ZNF365, GCSAML, C14orf119, GJC2, CDR2L, MRPL44, EMID1, DDX1, DPT, NCAPH2, MRFAP1, TMEM184A, CHMP6, NLRC4, HMX1, MTNAP1, COX5B, TM4SF1, COLEC11, MS4A14, OTX1, FAM131A, THAP5, PITPNM1, MTF1, HMGB1, KRT24, THOP1, MIX23, BTBD17, SOX14, HIF1A, ORC1, XPO4, GATAD2B, MTRR, OR10A3, MEF2D, ST7L, SLC26A9, DIO3, DNAJC16, PYROXD2, OPRPN, NUDC, SFPQ, HERC1, OCEL1, EMC2, TMEM127, LYRM1, GUCA2A, CST4, AK5, BANK1, SCEL, MUC15, RPS25, EIF3J, CCDC93, OTUD4, CNTFR, NHSL1, NPTX1, SPRR1B, ZBTB41, MILR1, MC5R, KRTAP9-9, NEK8, SLC25A25, TOP1, FTMT, CALCR, DDX21, MTA1, RPS16, DOCK1, ANOS1, BEST3, DPEP2, SLC25A38, PSMB3, TUBA3D, CD5L, CLEC4E, MBP, ATP6V0C, ECI1, UCP3, GARNL3, PCDHGB3, RIMKLB, RHOXF2B, ZRANB2, SLC39A12, ZFYVE28, SLC16A9, RPL13, VSTM1, PPME1, SPATA33, PITHD1, IDS, POLR3C, KBTBD3, HOXC8, RALGAPA2, SNRPD2, ASPH, FITM1, IFIT1, PER2, PROKR1, GRHPR, SYBU, POLR3F, IFT70A, AR, YIPF6, NLRC5, LAMTOR1, ZNF225, IL13RA1, DHCR7, BCAS1, SPATA46, SLC6A18, FFAR3, COL7A1, SAC3D1, TMTC1, CCDC61, FOSL2, NLRP8, GAGE10, LIN54, PVR, ERICH3, STAT1, SNRPF, TCP11X2, MANSC1, METTL2B, SNX1, MYRIP, FAM229B, PPCS, SKA2, PRAMEF20, PRSS16, ZNF227, PAX8, C15orf61, RBM14-RBM4, ZNF556, ADD3, OR5M1, RPS8, MOBP, OSBPL3, ASB4, KRTAP3-2, ATP6V1C1, SPATA7, RACK1, AK7, SIAH2, PLAU, HCRTR1, IMPDH1, MYOCD, ROPN1, SLC6A6, PLCL1, SCD5, NME6, KARS1, DVL2, CHSY1, RPL6, NOL7, DPAGT1, ADGRF1, DCUN1D1, RBL2, ATF4, KAT5, TWIST2, ZNF665, DDRGK1, RPP40, NAALAD2, FAM3B, SIX5, OR52H1, COX20, AAMP, AOPEP, ASGR1, OAF, SNRNP35, CRYBB3, CLCN7, PSG3, ESD, GCGR, OR10J1, EPRS1, PAK1IP1, SERTAD2, GUCY1A1, RRH, VPS37A, SPATA31A6, TACC1, PARP10, TDO2, MED26, SEH1L, COL11A1, LRRC4, ADAMTS5, ARGLU1, TOR3A, PHF8, ALKBH5, CAPN13, LRRC59, ZNF329, OR2F2, ALDH2, TAS2R4, HGD, ATG4A, CNTNAP2, BIK, MUC7, DHDH, KRTAP4-9, NPPB, KDM5C, EEF1B2, ACSM2A, POLR2B, SCAF11, TNRC18, CHST13, SCRT1, RAB17, RPF1, FRS2, STUB1, IL36RN, SAP30BP, PPA2, CCL24, CDC45, SLC7A9, PSMD6, IL3, PHYH, ADGRE1, RNF113B, HOXB8, SIGLEC7, DNMT3B, CSF1, CSTF2, TIMM21, C22orf23, ZNF586, MPL, PPP2R5D, PAH, PRPF40A, CETN2, LDHB, ATP6V0A1, GATAD2A, BTBD2, COX17, BIRC2, RPL23, BAP1, CLEC16A, THEMIS2, FKBP6, BUB1, ABI3BP, ABCG8, PNMA8A, CWC27, SPATS2, SYF2, ZKSCAN5, FAM110A, PHAF1, ZFP36, NPS, RORB, FAM32A, FBXO36, SERTAD4, GABRR2, GRIA2, CD180, ARL4A, BARHL2, C11orf71, CYB5R3, ATP8A1, CMTR2, LCE2C, PLEKHM3, KIAA0319L, RAP1GDS1, H2BC21, YBX3, LAPTM4A, LBX1, GALR3, TMEM144, TREML1, GOLGA7, KDM2A, PPP2CA, FZD5, PSMC5, FKBP4, MYADML2, WARS2, LRR1, ENO4, GDPD4, CHMP7, FBXW7, CFH, SETD9, ZNF124, SLC30A6, ARRDC1, ARMC3, CHST10, KRTAP5-7, CLDN5, APOBEC3B, FBXL15, GADD45G, WDR45B, RIOK1, PPP1R27, ARSD, BCL2, LTBP2, CYB561A3, ITGAV, UBE2V1, TRAF2, CFAP276, OR6C3, HECTD1, TCEAL6, OR2T8, ATP1B4, EAF2, DYDC2, EIF4G1, MTMR6, GPHB5, PUS7, OR5H14, PUS10, STOX1, GLYAT, EPHA6, MEGF10, CD160, SOX5, HES4, CAPNS2, DZIP1, ZGPAT, SOX18, PIGX, RIOX2, HLCS, XAB2, APOBEC1, KRTAP4-6, PLAAT2, ALG11, KCTD12, CINP, FASN, AKT1S1, ATP6AP1, CASKIN2, CHMP4B, SNRPD3, GPS2, SLC5A9, ACSL1, MAOB, RPL37, FOLR3, CSNK2B, PPP1R3F, TMEM131L, RPL7, RNF186, TRAPPC2L, ATF3, NOC2L, EIF3I, ATPAF1, COMMD7, THRAP3, OTUD7B, HMGB4, SRPX2, IL12A, NFX1, DGAT2L6, ENDOD1, GBP5, ARSK, CNGB1, PUSL1, NXPE3, SART3, GIMD1, CARMIL2, AHSG, SUMO1, YTHDF2, LALBA, RNF13, HTATIP2, ZBBX, MYOC, DDX59, COG3, FAM76B, BRICD5, TSR2, ZNF202, ENY2, HOXB4, UBE2I, LYSMD4, HENMT1, TXNL4A, CA7, SLC2A8, NT5E, CLDND1, VAV1, REPS1, KRTAP19-7, C12orf71, CCDC125, CDC123, FXYD2, ACADSB, GPR12, SMIM15, AAK1, ECHDC3, PLA2G7, RNF5, CATSPERG, MAT2A, CYTH1, LHX1, BICRA, XPO6, HIBADH, TCEAL7, SRFBP1, ZNF175, CRACDL, EPS8, DYNC1LI2, RPS19, STRAP, HECW1, MRPL35, ZSCAN25, POM121C, SPDYA, OTC, PPFIBP1, BPIFA2, RLN3, PRKAR1A, POLRMT, LIAT1, ADCY2, CENPF, SLBP, KIF3C, NSMCE3, METTL14, ZNF689, SMC5, RNPS1, NKX2-1, GDF10, SUPT5H, GRK7, RRM1, PRKCI, PGM3, TRIM43B, ITGA3, C5orf47, TYW5, TAL1, CHRNA3, EMCN, DNAJC1, ST8SIA6, IFI27L2, PDF, MUCL1, ZFP90, PLPPR5, IPMK, ISCU, CCDC74A, CLMN, CDC23, NUDCD2, MRPS24, LPGAT1, PBX1, PLK2, OR4C45, MRPS18B, NAIF1, BYSL, METRN, POLR3G, ZCCHC14, MIB2, SGF29, ZNF136, CHCHD10, LIG4, NTF3, MDN1, TMEM209, RHO, LIN7A, POLR3H, ZNF69, SOX10, TRAF3IP3, TMPRSS11D, SLX4, SPAST

Column: NIHMS1829334-supplement-4.xlsx-Sheet1-Column5
Caption: unfolded protein response (Figure S3E). We compared significantly depleted genes from a replicate screen (**Table S3**)
Genes (812): FMNL3, NEK10, CREB3L2, LMAN1, CUL4A, COPA, SAA2, PHF20, TNFRSF9, TMEM185B, HLA-DQA1, OR2D3, SART3, TRIM27, IL17D, KDF1, OR2A14, NME8, GK5, PDLIM1, ALG11, ACSM4, SERPINB2, NR5A2, CCDC88A, SLC23A3, DHX35, DDO, BIRC2, UBE2N, HDGF, CAT, DSG3, GPR15LG, SKA3, UBE2D2, PRCP, COG8, MBOAT4, PTER, BCCIP, ST8SIA6, TMEM72, TAS2R46, CARHSP1, WDR44, FAAP20, SMCHD1, PIGM, FAM32A, ACTA2, CLTRN, CCNA2, SERPINB13, ZNF98, IGSF9, GP6, SLC12A1, CHST1, MRPS24, ARHGEF5, LRSAM1, POMP, MRPL34, PLK5, FSIP2, BET1, TOP3A, PDE1B, KRTAP19-7, ZNF556, AUH, SRP54, TMED2, RPS2, CLDN2, ITGA7, KCNT1, ZHX2, HGD, TAS2R14, RPS23, SLC30A3, SNX1, ROBO4, ZNF416, WFDC12, FIGLA, BSCL2, HPS3, CFP, MTIF3, ZNF654, CHRNG, MDH1, CMTR2, AKTIP, ATRNL1, PXK, TUBA1B, BTF3, SERTAD2, MYRIP, CBLL1, KITLG, TMEM91, P2RX3, AHSA1, DSTN, TMBIM1, PDCL2, DUS3L, MYH1, WDR45, ZNF469, ZNF730, CHIA, ARHGAP20, BEND4, POGLUT1, CHERP, POLE2, TMEM17, RPLP0, IMPACT, GLI1, ATF5, CCDC92, NARS2, NUB1, PYM1, CCL18, WNT7A, OR6K2, C2CD4B, CCDC172, FSTL4, TBCD, STRN4, SLC39A7, PCNA, BRPF1, FOLR1, SAE1, ANKS4B, RASSF8, BRD4, GUF1, GDNF, FOXD4L5, CAV2, GRIA2, POLG2, THAP1, DDX51, WIZ, MEIG1, AFMID, TSPYL6, PRKX, ATP8B4, MSANTD4, INSIG2, ZNF280C, ENO4, PLEKHM2, SETX, NADK, GRINA, MT3, PACS1, SCUBE1, CUL3, TMED10, DUT, ACTR1A, KBTBD13, LARGE1, NCF2, FOCAD, WDR62, RPAP2, HARS2, VRK3, INTS7, HOXD11, FAM177B, UBP1, LPGAT1, ATL2, HAX1, OR2AE1, RLN1, HIF3A, GOLGA7B, FEV, POLR2J, VAMP8, GCNT2, ARPP19, OR1L6, MEX3D, ZNF350, CYP17A1, CCSAP, CRADD, TAC1, CBX4, LILRA4, SLC44A5, ARHGEF11, TMEM52, C15orf61, CELSR2, THRAP3, FBLN5, SLC25A25, NGB, PRPF3, IWS1, PSTK, MSL1, BLNK, RBBP8, OR13H1, CHCHD10, CFHR5, OR1L8, DDX4, YIPF4, ZGPAT, DORIP1, CRCP, NDUFA3, STXBP1, ZNF134, MECOM, PDK1, CFAP73, SLC12A2, UQCRFS1, TOX2, CYP4F2, FAHD1, SUPT20HL1, PDP1, DEGS2, ERO1A, CSNK1A1L, TK2, ABCC4, WDR37, ENHO, DPM1, FAM117B, OR11A1, ALKAL2, LCK, ZDHHC2, CLEC2B, MARCKSL1, KRTAP5-11, CISD3, CDC37, HSD11B2, MATN3, RPS16, TLCD2, ZMAT3, C9orf153, DDX46, SMC5, OR2T5, UNC45B, MFN2, PRDX1, PNMA3, TDRP, EIF2A, DBI, SMIM8, NDUFAF6, ABHD3, ANKRD42, FGGY, TOM1L1, HDDC2, CXXC1, CTDSPL, ELOC, KIF9, KAT5, CXCL10, SPC25, PGR, HDAC9, KRT77, ADGRL4, PIK3R6, EN2, C12orf56, ELOVL4, DNAJB6, GAR1, ANXA1, MAPK13, ITGA10, BTG4, CCL25, RNF130, MPG, FSD1, MINDY2, FAM9A, CFH, CDHR5, MYH14, TYK2, DAOA, CNOT9, ANO7, HAUS7, CDCA8, MGST3, VCF1, HLCS, SLFN5, COXFA4, LAMTOR3, RBM15, ZNF592, PDK3, DDIT4L, NPAS2, PSD4, ANAPC4, FBXL15, TMX4, COL11A1, DSG4, NAPSA, TIMM10B, HERC2, ECM1, PGD, DNAAF10, ISX, LRRFIP2, HSF2, ZNF549, TPM2, FLYWCH1, SPDYA, CRACDL, ARSD, CAPN13, AKIRIN1, ITSN2, CTNND2, SLF2, CLGN, MYBL2, DMRTB1, PGM3, DKC1, NAALAD2, KCTD14, RAD21, KCNG2, DESI2, SERHL2, TRIM37, PIF1, ZMYND15, SENP5, ACVR2B, YLPM1, HAL, KRTAP5-1, GIMAP2, AHSG, CKMT2, P2RX4, FIBIN, LDHA, USP25, RNF182, FEN1, MCEMP1, SPATA31A6, NIP7, EFNB1, C14orf119, SYCE1, SF3B4, ACSL1, COL5A1, CDKN2C, CDH11, NFIC, TMEM216, TMEM51, TROAP, HEATR5B, ZNF639, POLR2E, ATG13, FGD3, GRSF1, NEK8, GDF11, ZDHHC16, WBP11, BIK, INSL4, CCL4L2, CDH7, PPP2R5D, CHGA, ISCA2, TNFSF12, SLC25A28, MYO1E, ZFYVE28, GATA2, FXN, MAGEA3, TMEM238, SRGAP2, RAB11FIP1, MYLK4, CD300LD, DIRAS2, CYB5R3, POLI, OR52E2, TWF1, APPL1, SYDE2, OARD1, GPR87, CLDN10, PUS10, RWDD2B, FYB1, SC5D, RELB, CAPN12, ATP11B, PSD3, WNT6, FGF23, COL10A1, MPZL1, CARD19, KCNAB2, MX2, PRKRIP1, KCNJ9, FAM3B, ARFIP2, RBM48, CNGA1, EAF1, KRTAP9-4, OR8U1, BOD1, TMEM69, MADD, ADARB2, ENY2, KIF3A, EAF2, DOCK7, ODAD3, TBPL2, KCNJ4, RPS26, SBNO1, RPL6, PTPRCAP, ZNF726, FTH1, FAM161B, GBX1, TMCO5A, PEX11A, PARN, FN1, PJA2, NCAPG2, TAB3, KPNA3, NUDC, CHMP2B, SNX14, XAGE2, RAG2, CRIM1, MOSPD2, GNAZ, ZNF776, FIZ1, PPCS, FGB, SNPH, KRTAP5-10, PPIF, TBCA, ICA1L, HRH4, NKX2-2, POLR1A, RPL12, SNAP25, CCR8, KRTAP9-9, MRPL45, FKBPL, NIBAN2, SCGB1D2, HSCB, ECM2, SPACDR, SPACA1, SLC6A18, KLHL31, TRIM52, ZBBX, NFKBIL1, HOXB8, GABRQ, TMEM74, SI, IQCH, BUD31, HPS6, MED22, ENDOD1, H2AC8, ADAMTS4, CDC20, GULP1, CHST3, CRYBA4, PRSS16, ZNF607, CKLF, ERH, PLEKHF1, SMC3, TIMP1, IER2, TXNDC16, APOBEC1, DNAJB8, RNF180, DNAAF6, SP6, NGEF, SEMA7A, RALB, TRAF5, MORF4L2, COX6C, CRIPTO, TNFSF12-TNFSF13, HDHD2, BCL2, PPIA, OR52I1, CCDC62, BKGD, CC2D1A, ANXA6, EIF3B, SLC44A1, NRCAM, PIP5K1A, SGCE, EOGT, ASB16, OSBPL8, PRPSAP1, NUDT13, STX17, PHC1, CHUK, TSG101, EPB41, SRSF2, CEP135, ZNF704, DGKE, RPL22L1, VDAC3, SRSF3, GCM1, CDC42EP3, PRRG1, DYNC2I1, KISS1R, PTBP2, XKRX, XRCC2, SLC4A8, SHOC2, GPR12, CEBPG, CWC25, BCL3, FAM216A, CD300A, CAV1, MAML2, KCNT2, TXLNB, SCEL, CXADR, CCDC80, MSANTD1, SLC4A7, KRT28, SLC26A1, RBL2, APCDD1L, MIER1, MYH4, H2BC9, HDGFL2, CCNB1IP1, TRPV6, ISCU, CDK3, RLN3, COPE, PIP5KL1, MROH9, DPM2, RPS6KA2, LMOD3, WDR18, KCTD11, RBM20, ARHGAP40, LARP6, FAM50A, TMPRSS11D, TWIST2, SMC6, GPRC5B, DHFR, POLM, ZC3H12C, UVRAG, NDUFC1, TSPAN2, GNL3L, USP8, RPH3AL, PHAX, ZCCHC2, MANSC1, TDG, CINP, TMIGD1, CCL8, GART, REG1B, ACTR10, MOBP, GTF2H1, OLA1, ARHGAP19, SERTAD1, TUBB4B, CSPG5, KRT13, ODF2L, VPS28, HLA-DRB1, MMUT, FBXL13, MEMO1, KIF21A, TRA2B, NUDT8, POLR2B, FUT8, SEC61A1, ZNF431, CAPN3, BTF3L4, LRRFIP1, ZNF232, KRTAP4-6, PRTG, SRA1, TENT5C, ARL2BP, NUP85, GABRE, SHARPIN, BAG5, OXCT1, P2RY10, CACTIN, HSBP1L1, DKK1, TMF1, ZNF322, KIAA0825, MAGEH1, RNF133, DEDD2, TFCP2L1, CCDC71L, CLCC1, APAF1, BTG3, VIRMA, KRTAP5-3, ESD, SLC34A3, KRT33A, NR2F6, POU5F2, SH3BP1, NDUFS8, SPRED3, MACO1, CSNK1G1, THEMIS2, DPY19L4, FARSB, SRSF10, ZNF575, DNAJC16, BTBD2, KCNIP4, DLGAP4, HOXA11, EIF3I, TOR1AIP1, IL1R1, TMC1, WDR45B, SPRY1, NEURL2, PKDREJ, RABEP1, TMEM37, SLC7A6OS, TOMM7, SH2B3, PDCD11, CLEC1A, FEZF1, DPH2, TBX20, SFR1, JAM2, DEFB125, DLD, SCAF11, ANKFY1, RAI2, ZNF804A, FOSL2, SEBOX, PCMT1, MIDN, ZNF595, KCNIP1, PKP4, EGR2, EXOSC8, STMP1, SCGB1D1, SOX21, OCIAD1, TMEM130, ANOS1, ATG16L2, SRPK2, CT83, FMO4, TSGA13, RECK, EPB41L1, PTN, SLC5A2, IL1R2, ANGPTL3, NPAT, PCCB, IL6, ALG10B, PRXL2C, COG3, KRTAP12-3, CPEB3, MGA, STK11IP, RBP5, CASKIN2, MAL, IL9, EMID1, ZNF778, IQCF3, TBK1
